Paper: PMC13522184
Gene lists read by software from the paper's tables and supplementary files (Rummagene). Names were converted to human gene symbols, whatever the organism studied; row order is not kept.

Column: Table3.xlsx-Munka1-Gene_symbol
Genes (149): ABCA2, ABCA7, ACRBP, AHR, AKAP9, ALOX5AP, AQP9, ARID1A, ATM, ATN1, ATXN2L, BCL2, BCL9L, BICRA, BMP6, CAPN15, CAPS, CARNS1, CCDC14, CCDC88B, CCR1, CENPW, CIC, CISH, CLU, CREBBP, CROCC, CSAD, CTDSPL, D2HGDH, DGKQ, DNAJC25-GNG10, DPP4, ENGASE, EP300, EP400, EPSTI1, ESAM, F2RL1, FASN, FBRSL1, FCGR1A, FGFRL1, FOXK1, GAS2L1, GASK1B, GATD1, GBP1, GCA, GK, GK5, GNAZ, GNG10, GOLGA8B, GP1BA, GP9, GSDMB, GSE1, HCFC1, HELZ2, HIVEP3, IFI44, IFIT2, IFIT3, IKZF3, INTS1, ITGB3, KIFC2, KMT2D, LAP3, LENG8, LIMD1, LRP1, MAL, MAVS, MDM4, MGLL, MIB2, MNDA, MNT, MRI1, MROH6, MZF1, NCOR2, NDOR1, NFATC2, NICN1, NID1, NKTR, NPIPA7, NPIPA8, NRBP2, NRGN, OSM, PARP9, PER1, PHACTR4, PHC3, PI16, PIEZO1, PIM1, PLEC, PLSCR1, PLXNA3, POLR2A, POM121, POM121C, PRR12, PTGER2, PTGS1, PYURF, RAI1, RGS2, SBF1, SBK1, SDCBP, SEC31B, SEPTIN5, SETD1B, SMOX, SOCS1, SOCS2, SOCS3, SPARC, SPEN, SPN, SRCAP, SRGN, SRRM2, STAT1, SYNE2, TCF7L2, TEP1, TFDP2, THBS1, TNFSF10, TNFSF13B, TNRC18, TRIM58, TTLL3, TUBB1, UVSSA, VPS13C, ZDHHC8, ZMAT1, ZMIZ1, ZMIZ2, ZNF587, ZNF83

Column: Table5.xlsx-Munka1-Gene_symbol
Genes (40): ABLIM1, ABTB3, ADAM9, ADK, ARHGAP18, ASGR2, CCR7, CD36, COL18A1, COLQ, EPHA1, FLNB, GASK1B, GM2A, H2AC6, H2BC21, H3C10, HOXB2, IGF1R, KLRC3, MAP3K7CL, MCTP1, MGST1, MS4A4A, NOG, P2RY12, PLA2G4A, POLR2J2, PRSS57, RAB13, RAB15, RGS18, RNASE2, SAP30, SPARC, SPTBN1, TFEC, TM6SF1, TNFRSF4, ZNF749

Column: Table7.xlsx-Munka1-Gene_symbol
Genes (22): ADAM9, ADK, ARRDC4, B3GNT7, BACH1, CCR2, CD36, CREB5, FOXN2, GASK1B, GPR174, HOXB2, LGMN, MBNL3, NDRG2, NOG, PLA2G7, SLC14A1, SLCO4C1, ST3GAL6, STEAP4, YOD1
